Paper: PMC5065612
Source: Rummagene, which extracts columns of genes from supplementary tables. Genes are given as human symbols even where the study used another organism, and not in the table's order.

Column: 10545_2016_9960_MOESM1_ESM.docx-5-Name
Caption: The targeting vector was assembled as shown in Supplementary Fig. **1a**  (DOCX 309 kb)
Genes (52): SMAD3 EYA1 BMP4 CASQ1 HMX3 PVALB MYC TCAP CCND1 SLC12A2 NOTCH1 ATP2A1 FOXI1 NEUROG1 VEGFC PAX6 MYF6 MYOZ1 ALDOA CCNA2 FGF10 HOXA3 NEUROG2 CCNA1 SIX1 PHOX2A EZR GDNF OTX1 SOX2 E2F1 MYOG MYH4 EYA2 MYF5 PAX2 SIX4 IGFBP5 WNT4 PAX3 ATOH1 SHH SALL1 OTX2 SIX2 GBX2 GATA3 MYL11 PAX8 LFNG NEUROD1 MYOD1
